Paper: PMC4689484
Gene lists read by software from the paper's tables and supplementary files (Rummagene). Names were converted to human gene symbols, whatever the organism studied; row order is not kept.

Column: or-35-02-0659.nxml--Gene
Caption: expression levels were calculated using the 2−ΔΔCt method. The primer sequences are shown in **Table I**  Primer sequences used in this studyBRD2CREBBPHNRNPUKMT2DMYCBP2TRRAP
Genes (6): CREBBP KMT2D HNRNPU MYCBP2 TRRAP BRD2
